Paper: PMC10212880
Gene lists read by software from the paper's tables and supplementary files (Rummagene). Names were converted to human gene symbols, whatever the organism studied; row order is not kept.

Column: 12672_2023_Article_695.nxml--Effectors
Caption: As shown in Fig. **1**  Biological functions of m6A effectorsWritersMETTL14WTAPVIRMARBM15/RBM15BZC3H13CBLL1METTL16ErasersALKBH5ReadersYTHDF2YTHDF3YTHDC1YTHDC2HNRNPCHNRNPGHNRNPA2B1eIF3METTL3IGF2BPs
Genes (15): ALKBH5, CBLL1, HNRNPA2B1, HNRNPC, METTL14, METTL16, METTL3, RBMX, VIRMA, WTAP, YTHDC1, YTHDC2, YTHDF2, YTHDF3, ZC3H13
